Paper: PMC7784926
Gene lists read by software from the paper's tables and supplementary files (Rummagene). Names were converted to human gene symbols, whatever the organism studied; row order is not kept.

Column: 41431_2020_675_MOESM6_ESM.xlsx-SuppFile5-Truth
Caption: Four datasets were included in this benchmark (ICR96 exon CNV validation series [1**5**)  Supplementary File 5
Genes (15): APC BRCA1 BRCA2 CDH1 CHEK2 EPCAM MLH1 MSH2 MSH6 MUTYH NF1 NF2 PMS2 SMARCB1 TSC1

Column: 41431_2020_675_MOESM5_ESM.xlsx-SuppFile4-Truth
Caption: Supplementary File 4
Genes (16): APC BRCA1 BRCA2 CDH1 CDKN2A CHEK2 EPCAM MLH1 MSH2 MSH6 MUTYH NF1 NF2 PMS2 SMARCB1 TSC1

Column: 41431_2020_675_MOESM4_ESM.xlsx-SuppFile3-Truth
Caption: Detailed information on MLPA-detected CNVs for each dataset can be found in Supplementary files 2**–**  Supplementary File 3
Genes (9): APC ATM BRCA1 BRCA2 CHEK2 EPCAM MLH1 MSH2 NF1

Column: 41431_2020_675_MOESM8_ESM.xlsx-SuppFile7-SDHB
Caption: exons from all protein-coding transcripts of genes in the I2HCP panel v2.1 (Supplementary file **7**)  Supplementary File 7
Genes (126): AIP ALK APC ARAF ATM BAP1 BARD1 BLM BMPR1A BRAF BRCA1 BRCA2 BRIP1 BUB1B CBL CDC73 CDH1 CDK4 CDKN1C CDKN2A CDKN2C CHEK2 CYLD DDB1 DDB2 DICER1 ELAC2 EPCAM ERCC2 ERCC3 ERCC4 ERCC5 ERCC6 ERCC8 EXO1 EXT1 EXT2 FANCA FANCB FANCC FANCD2 FANCE FANCF FANCG FANCI FANCL FANCM FH FLCN GPC3 GRB2 HNF1A HRAS KIT KLLN KRAS LZTR1 MAP2K1 MAP2K2 MAX MEN1 MET MLH1 MLH3 MN1 MRE11 MSH2 MSH3 MSH6 MUTYH NBN NF1 NF2 NRAS PALB2 PDGFB PDGFRA PHOX2B PIK3CA PMS1 PMS2 POLD1 POLE POLH PPM1D PRKAR1A PRSS1 PTCH1 PTEN PTPN11 RAD50 RAD51 RAD51C RAD51D RAF1 RASA1 RASA2 RB1 RET RNASEL SBDS SDHAF2 SDHB SDHC SDHD SHOC2 SLX4 SMAD4 SMARCB1 SMARCE1 SOS1 SPRED1 STK11 SUFU TGFBR2 TMEM127 TP53 TSC1 TSC2 TSHR VHL WRN WT1 XPA XPC XRCC2

Column: 41431_2020_675_MOESM3_ESM.xlsx-SuppFile2-Gene
Caption: designed for hereditary cancer diagnostics: TruSight Cancer Panel (Illumina, San Diego, CA, USA) and I**2**  Supplementary File 2
Genes (33): APC ATM BAP1 BARD1 BMPR1A BRCA1 BRCA2 BRIP1 CDH1 CDK4 CDKN2A CHEK2 EPCAM EZH2 FH MLH1 MSH2 MSH6 MUTYH NBN NF1 NSD1 PALB2 PMS2 PTEN RAD51C RAD51D RB1 SDHB SMAD4 STK11 TP53 WT1

Column: 41431_2020_675_MOESM7_ESM.xlsx-SuppFile6-KIF1B
Caption: The regions of interest (ROIs) were dependent on the dataset. For TruSight based datasets, ICR9**6**  Supplementary File 6
Genes (210): ABO ACAD10 ACOXL ADH1B ADH7 AIP ALDH2 ALK AMELY ANP32A APC APOM ARID5B ATM BABAM1 BACH1 BAK1 BAP1 BARD1 BLM BMPR1A BRCA1 BRCA2 BRIP1 BUB1B CCHCR1 CDC73 CDH1 CDK10 CDK4 CDKN1B CDKN1C CDKN2A CEBPA CEP57 CHEK2 CHRNA3 CLPTM1L CROT CSNK1A1 CYLD DAB2 DCAKD DDB2 DICER1 DIS3L2 DLG2 DMRT1 DNAH11 DOCK1 EEFSEC EGFR EGR2 EHBP1 EPAS1 EPCAM ERBB4 ERCC2 ERCC3 ERCC4 ERCC5 EXT1 EXT2 EZH2 FANCA FANCB FANCC FANCD2 FANCE FANCF FANCG FANCI FANCL FANCM FARP2 FGF10 FGFR2 FH FLACC1 FLCN GATA2 GPC3 GPR143 HECTD4 HELQ HNF1A HNF1B HOXB13 HRAS HYKK IKZF1 IL13 IRF4 IRF8 ITGA6 ITGA9 JAK2 JRK KIT KITLG LAMA5 LMO1 LMTK2 LSP1 MAX MC1R MECOM MEN1 MET MITF MLH1 MLLT10 MLPH MSH2 MSH6 MTAP MTMR3 MUTYH MYNN NAA25 NBN NF1 NF2 NHS NR5A2 NRG1 NSD1 NTHL1 PADI6 PALB2 PDE4D PDLIM5 PHLDB1 PHOX2B PI16 PIGU PLA2G6 PLCE1 PLCL2 PMS1 PMS2 POLD1 POLD3 POLE PPM1D PPP2R3B PRDM2 PRF1 PRKAA1 PRKAR1A PRKD2 PTCH1 PTEN RAD51C RAD51D RB1 RECQL4 RET RFX6 RGS17 RHBDF2 RHPN2 RNF146 RUNX1 SBDS SCARB1 SDHAF2 SDHB SDHC SDHD SEMA6D SLC14A1 SLC22A3 SLC4A7 SLX4 SMAD4 SMAD7 SMARCB1 SP140 STK11 SUFU SYN3 TAB2 TACC3 TAFA5 TERT THADA TIMM23B TMEM127 TMPRSS3 TNFRSF19 TNFRSF6B TP53 TP63 TSC1 TSC2 TYR ULK4 VAMP8 VHL WRN WT1 XPA XPC XXYLT1 ZBTB20 ZBTB38 ZMIZ1 ZNF365 ZNF652
